Paper: PMC11986041
Gene lists read by software from the paper's tables and supplementary files (Rummagene). Names were converted to human gene symbols, whatever the organism studied; row order is not kept.

Column: 41467_2025_58737_MOESM1_ESM.pdf-38-Target_gene
Genes (6): CDK4, CDK6, E2F1, GPX4, IFI27, MLKL
